Paper: PMC10642532
Gene lists read by software from the paper's tables and supplementary files (Rummagene). Names were converted to human gene symbols, whatever the organism studied; row order is not kept.

Column: tmh-0049-0298.nxml--BottleNeck
Caption: genes in Cytoscape using the 6 most commonly used classification methods in cytoHubba (Table **1**)  List of the top 20 hub genes selected by EPC, MCC, Closeness, BottleNeck, Degree, and MNC methods in cytoHubbaESR1APPSOX2KRASBDNFWNT5ALEF1SMARCA5CCNA2CRKYY1NRXN1HGFSRSF1BMI1TP53BP1NR3C1FYNGRM5FGFR2
Genes (20): SP1, PRPF8, BDNF, ESR1, WNT5A, SRSF1, APP, SMARCA5, FYN, CCNA2, SYT11, NRXN1, YY1, SOX2, ITCH, CACNA1C, TP53BP1, RHOT1, NFKBIA, VAPA

Column: tmh-0049-0298.nxml--Closeness
Genes (20): YY1, FYN, HGF, FGFR2, NR3C1, SP1, SMARCA5, TP53BP1, BDNF, UBE3A, CCNA2, LEF1, WNT5A, KRAS, JAK2, ESR1, APP, BMI1, SOX2, CRK

Column: tmh-0049-0298.nxml--Degree
Genes (20): FYN, HGF, YY1, LEF1, SMARCA5, NRXN1, DVL2, WNT5A, KRAS, NR3C1, TP53BP1, CCNA2, UBE3A, SRSF1, BDNF, CRK, SOX2, APP, SP1, ESR1

Column: tmh-0049-0298.nxml--EPC
Genes (20): FYN, NR3C1, BRCA2, BDNF, KRAS, BMI1, ESR1, CCNA2, SP1, CRK, SOX2, TP53BP1, FGFR2, APP, COMMD3-BMI1, LEF1, HGF, JAG1, WNT5A, YY1

Column: tmh-0049-0298.nxml--MCC
Genes (20): ITCH, TRIM63, ESR1, SYT11, OCRL, WNT5A, RNF114, UBR1, BDNF, UBE4A, HIP1, UBE3A, UBE2W, KRAS, AAK1, ACTR3, BTBD1, HECTD1, DVL2, AGFG1

Column: tmh-0049-0298.nxml--MNC
Genes (20): FYN, APP, FGFR2, SRSF1, WNT5A, BMI1, ESR1, KRAS, SMARCA5, CCNA2, SOX2, BDNF, CRK, HGF, LEF1, NR3C1, NRXN1, TP53BP1, YY1, GRM5
